Paper: PMC5545036
Gene lists read by software from the paper's tables and supplementary files (Rummagene). Names were converted to human gene symbols, whatever the organism studied; row order is not kept.

Column: 12953_2017_126_MOESM3_ESM.docx-0-Host_protein
Caption: Here, for the Spike-in SILAC internal standard production, C8166 cells were metabolically labeled with 1**3**  Analysis of proteomic data by HIV-1 Human Interaction NCBI Database. Up- and down-regulated proteins of Iron/HIV proteomic dataset exhibiting abundance changes ≥2-fold increase were considered. (DOCX 80 kb)
Genes (11): UBE2V1, NDUFB4, HLA-DRA, EIF5A, MT-CO2, ELMO1, CNDP2, HLA-DRB1, ZYX, FTL, TWF2
